Paper: PMC9860017
Source: Rummagene, which extracts columns of genes from supplementary tables. Genes are given as human symbols even where the study used another organism, and not in the table's order.

Column: 41467_2022_Article_35724.nxml--Unnamed_0
Caption: In our discovery TWAS, we integrated genetic data from **1**  List of TWAS-identified genesGene nameC9ORF72SCFD1SLC9A8NUP50NDUFC2JAKMIP3
Genes (5): JAKMIP3, NDUFC2, NUP50, SCFD1, SLC9A8

Column: 41467_2022_35724_MOESM6_ESM.xlsx-Figure_1c-Unnamed_1
Caption: Source Data
Genes (122): AATF, ABCF1, AKAP1, APOBEC3C, AQR, BCCIP, BUD13, CDC40, CPEB4, CPSF6, CSTF2, DDX21, DDX24, DDX3X, DDX42, DDX51, DDX52, DDX55, DDX6, DGCR8, DHX30, DKC1, DROSHA, EFTUD2, EIF3D, EIF3G, EIF3H, EIF4G1, EIF4G2, EWSR1, EXOSC5, FAM120A, FASTKD2, FASTKD4, FKBP4, FMR1, FUBP1, FUS, FXR1, FXR2, G3BP1, GEMIN5, GNL3, GPKOW, GRSF1, HLTF, HNRNPA1, HNRNPC, HNRNPL, HNRNPM, HNRNPU, IGF2BP1, IGF2BP2, IGF2BP3, ILF3, KHDRBS1, KHSRP, LARP4, LARP7, LIN28B, LSM11, MATR3, METAP2, NCBP2, NIP7, NOL12, NOLC1, NONO, NSUN2, PABPC4, PABPN1, PCBP1, PCBP2, PPIG, PPIL4, PRPF4, PRPF8, PTBP1, PUM1, PUM2, PUS1, QKI, RBM15, RBM22, RBM5, RO60, SAFB, SAFB2, SBDS, SERBP1, SF3A3, SF3B1, SF3B4, SFPQ, SLBP, SLTM, SMNDC1, SND1, SRSF1, SRSF7, SRSF9, SSB, STAU2, SUGP2, SUPV3L1, TAF15, TIA1, TIAL1, TRA2A, U2AF1, U2AF2, UCHL5, UTP18, UTP3, WDR3, WDR43, XPO5, YBX3, YWHAG, ZC3H11A, ZNF622, ZRANB2

Column: 41467_2022_35724_MOESM6_ESM.xlsx-Figure_2_FOCUS-Unnamed_1
Caption: Source Data
Genes (5): C9orf72, NHLRC2, NUP50, SCFD1, SLC9A8

Column: 41467_2022_35724_MOESM6_ESM.xlsx-Figure_2_FOCUS-Unnamed_2
Caption: Source Data
Genes (6): C9orf72, CC2D2B, NHLRC2, NUP50, SCFD1, SLC9A8
